Paper: PMC12312522
Source: Rummagene, which extracts columns of genes from supplementary tables. Genes are given as human symbols even where the study used another organism, and not in the table's order.

Column: FBA2-7-e70026.nxml-TABLE_1-Gene
Genes (5): MDM2, GADD45A, BBC3, BAX, TCEAL1
